Paper: PMC6306835
Gene lists read by software from the paper's tables and supplementary files (Rummagene). Names were converted to human gene symbols, whatever the organism studied; row order is not kept.

Column: high-throughput-07-00030.nxml--APOBEC_Mutations
Caption: mutations (12 of 13, 92.3%) were located in the ZFs or the N-terminal domain (**Table 3**)  Colorectal cancer CTCF mutations. All samples were diploid except one which had CTCF DNA gainNoAPOBEC2APOBEC4APOBEC1APOBEC3BAPOBEC3CAPOBEC4, APOBEC3CAPOBEC3AAPOBEC3G
Genes (7): APOBEC2, APOBEC3C, APOBEC3G, APOBEC3B, APOBEC4, APOBEC3A, APOBEC1
